Paper: PMC10592355
Source: Rummagene, which extracts columns of genes from supplementary tables. Genes are given as human symbols even where the study used another organism, and not in the table's order.

Column: NIHMS1916159-supplement-3.xlsx-Sheet1-Unnamed_1
Caption: two other histone modification-related proteins, CHD4 and MBD3, as candidate interaction partners of TyrRS (**Table S2**)
Genes (356): ABCE1, ABCF1, ACACA, ACTA1, ACTG1, AGPS, AHCYL2, AIFM1, ALB, ALYREF, AMOT, ANP32B, ANXA11, ANXA2, ANXA5, API5, ARCN1, ARHGEF2, ARPC3, ATP1A1, ATP2A2, ATP5F1B, ATP5F1C, BAX, BCAS2, BOP1, BPIFA1, BRME1, CAD, CALR, CAMK2D, CAMK2G, CAPZB, CASP14, CBX1, CCAR2, CCT2, CCT3, CCT4, CCT7, CCT8, CDC45, CEP170, CEP55, CHD4, CHLSN, CIRBP, CKAP4, CLPX, COPB2, COPS5, CPNE7, CPVL, CRB1, DAZAP1, DCTN1, DDX17, DDX18, DDX21, DDX5, DHPS, DHRS7B, DHX30, DHX9, DIS3, DNAJA3, DOCK7, DPM1, DSP, DYNC1H1, EEF1B2, EEF1D, EEF1E1, EEF2, EFTUD2, EIF3A, EIF3B, EIF4A2, EMD, EPRS1, EXOSC10, EXOSC6, EXOSC7, EXOSC9, FASN, FBXO22, FHL1, FLG2, G3BP1, GAPDH, GCN1, GLO1, GNL3, GPC4, GPD2, GRB2, GRWD1, GTF2I, GTF3C1, GTF3C3, GTF3C5, GTPBP4, HADHA, HADHB, HDAC2, HNRNPA0, HNRNPA1, HNRNPA2B1, HNRNPA3, HNRNPD, HNRNPF, HNRNPH1, HNRNPK, HNRNPL, HNRNPM, HNRNPR, HNRNPU, HSDL2, HSP90AA1, HSPA1L, HSPA6, HSPA8, HSPA9, HSPD1, HSPH1, HUWE1, IARS1, IFIT5, IGF2BP1, ILF3, IMPDH2, IPO4, IPO5, IPO7, IPO9, IQGAP1, IWS1, KHSRP, KIF2A, KPNA3, KPNB1, KRT1, KRT10, KRT14, KRT16, KRT17, KRT5, KRT6A, KRT6B, KRT77, KRT78, KRT80, KRT9, LARP1, LARS1, LCN1, LDHA, LDHB, LLGL2, LONP1, LRPPRC, LTF, LYAR, MAP7D1, MAPK3, MAT2A, MCCC2, MDN1, METTL15, MIF, MOGS, MRPL9, MRPS15, MRPS21, MRPS23, MRPS27, MRPS31, MRTO4, MSI2, MTHFD1L, MYBBP1A, MYLK2, NAP1L1, NAT10, NCAPG, NDUFA5, NDUFAB1, NDUFS1, NDUFS3, NIPSNAP1, NOC3L, NOM1, NOP9, NPEPPS, NPM1, NSUN2, NUCLEOLIN, NUP155, OLA1, OSBPL8, PABPC1, PAICS, PAK1IP1, PARP1, PARP6, PDHB, PES1, PFKL, PFKM, PFKP, PHB1, PHB2, PHGDH, PIP, POLR2E, PPIA, PPP1CA, PPP2CA, PPP2R1A, PPP2R2A, PRDX3, PRKDC, PRORP, PRPF6, PSMA5, PSMB5, PSMC1, PSMC2, PSMC3, PSMC4, PSMC6, PSMD1, PSMD11, PSMD12, PSMD13, PSMD3, PSMD6, PTCD3, PUF60, PWP1, PYCR2, RAB8A, RARS1, RBM27, RBM34, RCC2, RCN2, RIOX2, RMDN1, RNH1, ROCK1, RPL10, RPL10A, RPL11, RPL12, RPL13A, RPL14, RPL15, RPL18, RPL18A, RPL19, RPL23, RPL23A, RPL26, RPL27, RPL27A, RPL3, RPL30, RPL31, RPL32, RPL34, RPL36, RPL38, RPL4, RPL5, RPL6, RPLP0, RPLP2, RPS12, RPS19, RPS20, RPS23, RPS24, RPS25, RPS27A, RPS28, RPS3, RPS5, RPS6, RPS8, RPS9, RRP12, RRP15, RSL1D1, RUVBL1, RUVBL2, S100A16, S100A9, SCGB2A1, SERBP1, SF1, SF3B3, SF3B6, SHMT2, SLC25A1, SLC25A10, SLC25A13, SLC25A3, SLC25A5, SLC25A6, SLC3A2, SLIRP, SNRNP200, SRP68, SRPRB, SRSF4, SRSF7, SSB, SSR4, STOML2, SURF4, SYNCRIP, TARBP1, TCERG1, TCP1, TGM3, TIMM44, TNPO1, TOMM70, TOR1AIP1, TPR, TRA2B, TRIM28, TRMT10C, TRMT6, TUBA1A, TUBA1B, TUBA1C, TUBB, TUBB2B, TUBG2, TUFM, UBE2O, UNC45A, VIM, VTN, XPO5, XPOT, XRCC5, XRCC6, YARS1, YWHAB, YWHAE, YWHAQ, ZCCHC3, ZWINT
